Paper: PMC2899453
Gene lists read by software from the paper's tables and supplementary files (Rummagene). Names were converted to human gene symbols, whatever the organism studied; row order is not kept.

Column: ijbsv06p0350.nxml--Gene_symbol
Caption: primer sequences, melting temperature and product sizes of analyzed genes were shown in Table **1**  Specific primer sequences for qRT-PCRα-ActinFHL1CHMOX1TNXMYBPHTGFB3TGFB1HSPSLC12A4GATA-6OCA2ART3HPRTMyHCIMyHCIIaMyHCIIbMyHCIIx
Genes (9): ART3 SLC12A4 TGFB1 TNXB TGFB3 HPRT1 MYBPH HMOX1 OCA2
